Gene lists read by software from the paper's tables and supplementary files (Rummagene). Names were converted to human gene symbols, whatever the organism studied; row order is not kept.

Genes (5): GRK6, FYN, NLGN2, MSN, DCX
Column: v1.xml-Table_3-Target

Paper: PMC4052839
